Gene lists read by software from the paper's tables and supplementary files (Rummagene). Names were converted to human gene symbols, whatever the organism studied; row order is not kept.

Genes (23): ARID1A ARID1B ASXL1 ASXL2 ATRX CHD7 CREBBP DNMT3A EED EP300 EZH2 H3-3A IDH1 IDH2 KDM4C KDM6A NSD2 PHF6 SETD2 SMARCA4 SUZ12 TET2 ZMYM3
Column: v1.xml-Table_2-Gene

Paper: PMC4636966
